Paper: PMC6642211
Gene lists read by software from the paper's tables and supplementary files (Rummagene). Names were converted to human gene symbols, whatever the organism studied; row order is not kept.

Column: 41467_2019_10923_MOESM9_ESM.xlsx-Hsp70_mRNA-Gene_names; 41467_2019_10923_MOESM9_ESM.xlsx-B-Raf_mRNA-Gene_names
Caption: biotinylated isoxazole (b-isox) to induce formation of a liquid-to-solid phase transition of a protein assembly**5**  Supplementary Data 5
Genes (204): IARS2, DDX5, HNRNPC, PLP2, NUCLEOLIN, HSPA5, HNRNPUL1, SUPT16H, ATXN2L, FXR1, HNRNPH1, ISX, LEO1, HNRNPF, DDX6, EIF4G1, PRRC2B, RPL32, WDR5, ATXN2, U2AF2, ANP32A, DKC1, PTBP1, SSRP1, PRRC2C, HNRNPDL, RRP15, CAV1, VIM, CLINT1, RPS18, LASP1, MLLT1, THRAP3, C11orf98, PA2G4, MED9, FAM168B, PAF1, ILF2, SEC13, EMD, MYH14, PPM1G, RTRAF, BASP1, DNTTIP1, MYO1B, CMTM6, CAPRIN1, PDXK, PPP6R3, TIAL1, RPL12, LSM12, KHDRBS1, YBX1, UBAP2L, SFPQ, BYSL, EIF3B, HDGFL2, EWSR1, EIF4H, PRPF40A, CD55, TNRC6A, HSPA9, HSPB1, LENG8, GIGYF2, N4BP2, FIP1L1, HNRNPU, EIF2S1, ZNF207, HNRNPK, SNRNP70, UBTF, DCUN1D3, UTS2, MYH10, PDIA3, HOXB7, FAM120A, GTF2F1, HNRNPA2B1, RUVBL2, KRT18, RBM47, SRP14, MCM3, SKIC8, CSE1L, DDX1, SEC16A, SUB1, CNBP, COLGALT1, TIMM44, USP10, RPS11, RNH1, ADRM1, RTCB, UBAP2, PTMA, MAGED2, MTX1, RPS3, TIA1, ACIN1, TIMM8B, PPP1R11, SART3, PPIL4, PSMB7, CSTF2T, KHSRP, SNRPF, RPL37, H1-10, ANKRD17, NASP, RPL26, RPS21, IL18, LMNB1, EEF1G, YBX3, C19orf33, PNISR, CST11, RPS25, TFG, EYA4, TCP1, SERBP1, RPL23A, SRRT, ALOX12B, ATP11B, RPS3A, SRRM2, NUCKS1, ANKHD1, MSN, RPL8, TAF15, RPL3, ACTG1, TRIM16, CLPTM1L, CIRBP, PTMS, TPD52L2, EIF3J, COPG1, AKAP8, STRAP, ILF3, RPL31, FXR2, UPF1, HNRNPH3, NUFIP2, MRPS16, SYNCRIP, RPS24, G3BP1, LARP4, AHNAK, HNRNPM, GATA6, NPM3, NOLC1, PABPC4, ZNF668, RPL7, RPS9, HTATSF1, MYH9, RPS2, DSG2, SNAP23, RPS8, EIF3E, EIF4G2, SF3B4, BCLAF1, AKAP8L, INA, DDX17, FMR1, RPL30, RPL13, YIPF3, GADD45GIP1, RPL27A, EIF3L, MAPK1IP1L, RPL22, TCOF1
